Paper: PMC5348351
Gene lists read by software from the paper's tables and supplementary files (Rummagene). Names were converted to human gene symbols, whatever the organism studied; row order is not kept.

Column: oncotarget-07-80735-s007.xlsx-Table_S6-Unnamed_2
Caption: (median age: 49 years, IQR 39-63, P=0.32) comprising 68 SCC and 57 ADC. See **Supplementary Table S6**
Genes (5): MAPK8IP1 INSM1 PTPRN MAPK8IP2 ST6GALNAC4

Column: oncotarget-07-80735.nxml--Gene
Caption: QMSP was designed for 5 genes (GFRA1, SLC6A5, SOX1, SOX14, TBX**2**)  Diagnostic performance of five QMSPs on normal and cancer scrapingsSOX1SOX14TBX20SLC6A5GFRA1
Genes (5): TBX20 SLC6A5 GFRA1 SOX14 SOX1

Column: oncotarget-07-80735-s005.xlsx-Table_S4-Unnamed_2; oncotarget-07-80735-s005.xlsx-Table_S4-Unnamed_3
Caption: significant correlation between MSP or pyrosequencing and the number of reads from the MethylCap-seq (**Supplementary Table S4**)
Genes (10): SOX1 SLC6A5 TBX5 SOX14 EVX2 TBX20 OLIG2 GFRA1 SYT6 FREM3

Column: oncotarget-07-80735-s004.xlsx-Table_S3-Unnamed_2; oncotarget-07-80735-s004.xlsx-Table_S3-Unnamed_3
Caption: After identification of 53 candidate regions, the top 15 regions (**Supplementary Table S3**)
Genes (38): WT1 SP9 PCDH15 NKX2-6 ARHGEF10L FAM163A OSTM1 CD34 MDGA2 GDNF SOX14 C12orf42 GFRA1 STMN2 SYT6 TBX5 NOVA1 CELF3 ZNF676 HMX3 CLSTN2 PTGR1 ONECUT1 OLIG2 PLPPR4 SOX1 CHAT SLC6A5 HOXC6 SMOC2 GPR78 TBX20 EVX2 TTYH1 NPPB FREM3 KCNK9 PENK
